Paper: PMC5332009
Gene lists read by software from the paper's tables and supplementary files (Rummagene). Names were converted to human gene symbols, whatever the organism studied; row order is not kept.

Column: sdata20177-s2.xls-Sheet1-GeneSymbol; sdata20177-s3.xls-Sheet1-GeneSymbol
Caption: Supplementary Table 1
Genes (39): ABT1 ARCN1 ARID1B ARRDC2 BCL6 C1orf226 C2CD2L CARD19 CFLAR CHD8 CHEK1 CYP27A1 DESI1 DUSP6 EIF4G1 HAPLN3 HECA HSP90B1 IFIT1 INTS6 JUP LRRC73 MAFB MIDEAS NLRC4 NXF1 PCF11 PPP1R10 RASAL2 RND2 SF3B1 SNW1 SOWAHB SRP54 TCF19 TIPARP UBL5 USPL1 XPO1
